Paper: PMC12751919
Gene lists read by software from the paper's tables and supplementary files (Rummagene). Names were converted to human gene symbols, whatever the organism studied; row order is not kept.

Column: 12912_2025_Article_4163.nxml-Table_1-Spouse
Genes (11): F7, F11, F5, F9, F8, MAMLD1, F12, F3, F2, F10, ATP5PF
